Paper: PMC4494715
Gene lists read by software from the paper's tables and supplementary files (Rummagene). Names were converted to human gene symbols, whatever the organism studied; row order is not kept.

Column: 12885_2015_1394_MOESM1_ESM.doc-0-Gene; 12885_2015_1394_MOESM1_ESM.doc-0-Forward
Genes (10): ABCG2 CD24 CD44 ITGA6 ITGB1 ITGB3 POU5F1 PROM1 SDHA SDHC
